Paper: PMC11802749
Source: Rummagene, which extracts columns of genes from supplementary tables. Genes are given as human symbols even where the study used another organism, and not in the table's order.

Column: vbae210.nxml-Table_1-Gene
Genes (123): AGAP5 AGBL4 AKAP6 ANXA4 AOPEP ARHGAP10 ARHGAP26 ARMH3 ASAH1 ATXN1 ATXN2 BAG3 BEST3 CAMK2D CAND2 CASQ2 CASZ1 CAV1 CDK6 CDKN1A CELSR2 CEP68 CFL2 COG5 CREB5 CUL4A CUX2 CYTH1 DGKB DNAH10 DPF3 EPHA3 ERBB4 FAM13B FBN2 FBRSL1 FBXO32 FRMD4B GMCL1 GNB4 GOPC GOSR2 GTF2I GYPC HAND2 HCN4 HIP1R IGF1R KCND3 KCNH2 KCNJ5 KCNN2 KDM1B KIF3C KLHL3 LHX3 LPA LRIG1 LRMDA MAP7D1 MAPT MBD5 MEX3C MTSS1 MYH7 MYO18B MYOCD MYOZ1 NACA NAV2 NKX2-5 NMB NME5 NR3C1 NUCKS1 OPN1SW PAK2 PCM1 PHLDB2 PKP2 PLN POLR2A PPFIA4 PPP2R3A PSMB7 PTK2 RBM20 REEP3 RPS2 SCMH1 SCN10A SCN5A SH2B3 SH3PXD2A SIRT1 SLC27A6 SLC35F1 SLC9B1 SLIT3 SMAD7 SNRNP27 SNX6 SPATS2L SSPN SUN1 SURF1 SYNE2 SYNPO2L TBX5 THRB TNFSF12 TTN TUBA8 USP3 UST WDR1 WNT8A XPO1 XPO7 XXYLT1 ZFHX3 ZNF462 ZPBP2
